Paper: PMC10206047 (part 3 of 6)
Gene lists read by software from the paper's tables and supplementary files (Rummagene). Names were converted to human gene symbols, whatever the organism studied; row order is not kept.

Column: Table5.XLSX-TCGA-yellow
Caption: Click here for additional data file
Genes (380): ACTA2 ACTG2 ACTN1 ADAM12 ADAMTS12 ADAMTS14 ADAMTS16 ADAMTS2 ADAMTS4 ADAMTS5 ADAMTS9 ADAMTSL1 AEBP1 ALDH1A3 ALDH1L2 ANGPT2 ANGPTL2 ANKH ANTXR1 APBB2 ARHGAP28 ARSI ASPN BACE1 BACH2 BGN BICC1 BMP1 BMP8A BNC2 BOC C1QTNF1 C1QTNF3 C1QTNF6 CACNA1C CACNA2D1 CALD1 CCDC3 CCDC8 CCL11 CD109 CD200 CD99 CDH11 CHN1 CHST1 CHST11 CHSY1 CILP CILP2 CLEC11A CLSTN2 CMKLR2 CNN1 COL10A1 COL11A1 COL12A1 COL13A1 COL14A1 COL15A1 COL16A1 COL1A1 COL1A2 COL3A1 COL4A1 COL4A2 COL5A1 COL5A2 COL5A3 COL6A1 COL6A2 COL6A3 COL7A1 COL8A1 COL8A2 COMP COPZ2 CORIN CPXM2 CPZ CRISPLD2 CSDC2 CSMD2 CTHRC1 CTSK CXCL12 CYP26A1 CYTL1 DACT1 DCHS1 DCN DDR2 DIO2 DIXDC1 DKK3 DLG2 DNM1 DPT DPYSL3 DZIP1 ECM2 EDIL3 EDNRA EFEMP2 EGFLAM EHD3 ELK3 EMILIN1 EMP1 ENPP1 ENTPD1 EVC F2R FAM78B FAP FBLN1 FBLN2 FBN1 FBXL7 FBXO32 FGF1 FGFR1 FHL2 FHL3 FHOD3 FILIP1L FKBP7 FLNC FLRT2 FMO1 FMOD FN1 FNDC1 FOXC2 FRMD6 FSCN1 FSTL1 FZD1 GAS1 GAS7 GFPT2 GJA1 GJA5 GJB2 GJC1 GLI2 GLI3 GLT8D2 GNA12 GPC6 GPR161 GPR176 GPR88 GREM1 GUCA1A HAS1 HAS2 HEG1 HEPH HS3ST3A1 HS3ST3B1 HSPG2 HTRA1 HTRA3 IBSP IGF1 IGFBP3 IGFBP5 IGFBP7 IGFL2 IL11 ISLR ISLR2 ITGA11 ITGA5 ITGB5 ITGBL1 JAM3 JPH2 KCND2 KERA KIAA1755 KIF26B KLK4 LAMA4 LAMB1 LAMC2 LATS2 LAYN LEF1 LGALS1 LMCD1 LMOD1 LOX LOXL1 LOXL2 LRP1 LRRC15 LRRC17 LRRC4C LSAMP LTBP1 LUM MAGEL2 MAP4K4 MATN3 MCEE MEIS1 MEIS3 MEOX2 MFAP2 MFAP5 MFGE8 MICAL2 MMP1 MMP11 MMP13 MMP16 MMP2 MMP3 MN1 MOXD1 MRC2 MRGPRF MSC MSRB3 MXRA5 MXRA7 MXRA8 MYH11 MYH9 MYL9 MYLK NAP1L3 NAV1 NAV3 NCAM2 NETO1 NEXN NID1 NID2 NKD2 NOX4 NRP2 NTF3 NUAK1 NUDT10 NUDT11 OLFML1 OLFML2B OLFML3 OR51E1 P4HA3 PALLD PARVA PCDH18 PCDH7 PCOLCE PDGFC PDGFD PDGFRA PDGFRB PDLIM7 PDPN PDZRN3 PDZRN4 PGF PHLDB1 PHLDB2 PI15 PKD2 PLA2G5 PLAU PLN PLXDC2 PMP22 POSTN PPFIBP1 PRICKLE1 PRKG1 PRRX1 PRSS23 PTGFRN PTGIS PTPRD PXDN RAB23 RANBP3L RARRES2 RASD2 RASGRF2 RECK RGS4 RIN2 RNF152 ROBO1 ROR2 RUNX2 SCARF2 SCT SDC2 SEMA3C SEMA3D SEMA5A SERPINE1 SERPINE2 SERPINF1 SERPINH1 SFRP2 SFRP4 SGCB SGCD SGIP1 SH3PXD2A SH3PXD2B SLC16A2 SLC24A2 SLC24A3 SLC38A5 SLIT2 SMO SMOC2 SNAI1 SNAI2 SPARC SPHK1 SPOCD1 SPON1 SPRED3 SPSB1 SRPX2 SSH1 SSPN ST6GALNAC5 STON1 SULF1 SULF2 SVEP1 SYDE1 SYNPO2 TAGLN TCF4 TGFB1I1 THBS1 THBS2 THY1 TIMP2 TIMP3 TM6SF2 TMEM119 TMEM45A TMEM47 TNC TNFAIP6 TNFSF4 TNN TPM1 TPM2 TPM4 TRAM2 TRPA1 TSPAN2 TUBB6 TWIST1 TWIST2 TWSG1 UACA UNC5B UNC5C VCAM1 VCL VEGFC VGLL3 WNT2 WT1 XYLT1 ZFPM2 ZNF423 ZNF469 ZNF521

Column: Table5.XLSX-GSE72094-black
Caption: Click here for additional data file
Genes (323): ABCC9 ABLIM3 ACOT8 ACVRL1 ADAMTS15 ADAMTSL3 ADCY4 ADCYAP1 ADRA1D AGER AGTR2 ALDOC AMOTL1 ANKRD1 APLN APOLD1 ARC ARHGEF10 ARHGEF15 ARMC9 ARMCX6 ATN1 AVPR2 BCAS4 BCL6B BDNF BIN3 BPGM BRAF BTNL9 C1GALT1 C1QL2 CA4 CABP7 CACNA1F CALCRL CASKIN2 CASP6 CAV1 CBLN2 CCBE1 CCDC127 CCDC50 CD24 CD300LG CD34 CD36 CDH1 CDH10 CDH5 CDH6 CEACAM1 CEP15 CETP CHRNB1 CLDN4 CLDN5 CLEC14A CLEC3B CLN8 CMTM2 CNFN COLEC10 COX4I2 CPNE7 CRMP1 CROT CSPG4 CTH CTNNAL1 CYP11A1 CYYR1 DACH1 DKK2 DLL4 DMRTA2 DOCK3 DOCK6 DPY19L1 EBF2 EDNRB EGFL7 ELK4 EMCN EMD EML4 EN2 ENG EPAS1 ERG ESAM EXOC4 F2RL3 FABP4 FAM107A FAM43A FBXO27 FBXO4 FCN3 FHL5 FLT4 FOXF1 FRK FRMD3 GABARAPL1 GABRR1 GAD1 GCDH GCM1 GDAP2 GFRA2 GJA4 GJC1 GNG11 GPM6A GPM6B GPR146 GRK5 GUCY1A2 GYPE HECW2 HEY1 HEYL HIGD1B HMBOX1 HOXD3 HPR HPS3 HRC HSPA12B HTR3C HYAL2 ID1 IGFBPL1 IL33 IL33R IQSEC2 IQSEC3 ISL1 ITLN1 ITLN2 JAM2 KCNG3 KCNJ8 KCNK3 KCTD13 KCTD9 KIAA0040 KIF25 LAMC3 LDB2 LDLR LGALS3BP LGI3 LGI4 LHX6 LIMS2 LMLN LMO2 LMTK1 LRRN3 LRRTM2 MANEAL MAP7D2 MAPK11 MASP1 MESP2 MLC1 MMACHC MMRN2 MOGAT1 MORF4L2 MRPL20 MRPL40 MRPS6 MYCT1 N4BP3 NDST1 NES NMUR2 NOTCH1 NOTCH4 NPDC1 NR2E1 NR5A2 NRN1 NUDCD2 OCIAD2 OIT3 OR52N2 OVCH2 P2RY1 PARS2 PCDH12 PCDH17 PCDH18 PCDHGC3 PCTP PDE1C PDE2A PDGFB PEAR1 PECAM1 PGLYRP4 PLA2G4E PLEKHG4 PODXL POU3F2 PPP2CB PRKG2 PRX PTPRB PTPRQ R3HCC1 RAB38 RAI14 RAMP1 RAMP2 RAMP3 RAPGEF4 RASIP1 RASL12 RBM41 RBP2 RBP7 RBPMS2 RDH16 RELN RGS17 RGS5 RHBDL2 RHOJ RNASE7 RNF152 RNF43 ROBO4 RUNX1 SCUBE1 SELP SEMA3B SEMA3G SEMA6A SERPINA3 SFRP5 SH2D3C SH3GL3 SHANK3 SIX1 SIX4 SLC19A3 SLC25A43 SLC27A6 SLC30A2 SLC35A2 SLC35F1 SLC35F2 SLC5A3 SLC5A8 SLC5A9 SLC6A4 SLFN13 SLIT3 SLITRK2 SMPX SNRK SNX22 SORBS3 SOSTDC1 SOX17 SOX18 SOX7 SP5 SPARCL1 SRD5A1 SRPX SSTR1 ST8SIA6 STAB2 STAP2 STARD13 STK39 STXBP6 STYXL1 SUB1 SYN2 TAL1 TBL2 TBX3 TEK TFAP2C THBD THYN1 TIE1 TIGD2 TIGD7 TM4SF18 TMCC3 TMED9 TMEM123 TMEM88 TNNC2 TRIM25 TRIM58 TTN TUBB1 UPK3A UPK3B USHBP1 VIP VWF WFDC10B WFDC3 XDH XKR9 XPR1 ZDHHC3 ZNF212 ZNF217 ZNF366 ZNF484 ZNF680 ZNF75A ZSWIM4

Column: Table5.XLSX-GSE72094-cyan
Caption: Click here for additional data file
Genes (57): ADAMTS9 ATF3 CDKN1A CEBPB CSF3 CXCL1 CXCL2 CXCL3 DUSP1 DUSP5 EGR1 EGR3 EGR4 EPHA2 FOS FOSB GADD45B HAS1 HAS2 HBEGF HES1 IER2 IL6 ITPKC JUN JUNB JUND KLF10 KLF4 KLF6 LIF LMNA MAFF MCL1 NCOA7 NFIL3 NFKBIZ NR4A1 NR4A2 NR4A3 PLK3 PPP1R15A PTGS2 RGS2 RHOB RND1 RNF122 SELE SERTAD1 SLC25A25 SLC2A3 SNAI1 SOCS3 TRIB1 ZC3H12A ZFP36 ZNF331

Column: Table5.XLSX-GSE72094-green
Caption: Click here for additional data file
Genes (966): A4GALT AADAT ABCA2 ABCB10 ABCC4 ABCC6 ABCD3 ABHD14A ABHD3 ABO ACAD8 ACADM ACADS ACADSB ACAT1 ACE2 ACOX3 ACOXL ACSM3 ACSS2 ACTN1 ADAM12 ADAMTS10 ADAMTS12 ADAMTS14 ADAMTS18 ADAMTS2 ADAMTS4 ADAMTS5 ADAMTS6 ADAMTSL1 ADCY8 ADM ADORA1 AEBP1 AFAP1L2 AGA AGL AGPAT4 AGT AK5 AKAP10 ALCAM ALDH1A3 ALDH1L2 ALDH5A1 ALDH6A1 ALPP AMDHD1 AMIGO2 AMPH ANGPT2 ANGPTL2 ANGPTL4 ANKH ANP32A ANTXR1 APBA2 APLP1 APOBEC2 APOM APP ARFRP1 ARHGDIA ARHGEF4 ARL4C ARSI ATP11A ATP1A1 ATP8A1 ATP8B3 AUH AVEN B4GALT6 BASP1 BCAM BCAR1 BCAR3 BCL3 BGN BICC1 BKGD BMP1 BMP3 BMP8A BNC1 BNC2 BNIPL BOC BTBD9 BTC BTD BTG3 C10orf95 C11orf65 C11orf71 C1QL3 C1QTNF1 C1QTNF3 C1QTNF6 C1orf122 C1orf210 C5 C6orf15 CA13 CACNA1D CACNA2D1 CALB2 CALU CAMK2G CARM1 CASD1 CASZ1 CATSPER2 CBLN1 CBR4 CCDC12 CCL11 CCT6B CD109 CD177 CD200 CD248 CD276 CD99 CDA CDC42EP2 CDC42EP5 CDC50B CDH2 CDH26 CDR2 CDR2L CDS1 CDX1 CEP70 CETN3 CFAP68 CHN1 CHPF CHRM1 CHST1 CHST3 CHSY1 CILP CIZ1 CKAP4 CLCN5 CLDN20 CLDN23 CLEC11A CLIC4 CLSTN1 CLSTN2 CLUL1 CLYBL CMKLR2 CMTM3 CNDP2 CNIH3 CNTROB COL10A1 COL11A1 COL12A1 COL15A1 COL16A1 COL18A1 COL1A1 COL1A2 COL22A1 COL24A1 COL3A1 COL4A1 COL4A2 COL5A1 COL5A2 COL5A3 COL6A1 COL6A2 COL6A3 COL8A1 COL8A2 COL9A2 COMP COPZ2 CORIN CORO2A CORO6 CPD CPT1C CPT2 CPZ CRABP2 CRAT CSMD2 CSPG5 CST1 CST2 CTHRC1 CTNNBIP1 CTSK CYP1A2 CYP26A1 CYP26B1 DACT1 DAPK3 DBN1 DCBLD1 DCBLD2 DCHS1 DDAH1 DDIT4 DET1 DGKD DGKI DHCR24 DHDH DIO2 DKK1 DLG2 DLX5 DMRT3 DMWD DNAJB5 DNM1 DOK5 DPEP1 DPP10 DPYSL3 DPYSL4 DSC3 DSG3 DTNB DUSP16 DUSP7 DYNC1I1 ECE1 ECHDC3 ECM1 EDN2 EGFLAM EHD3 EIF5A2 ELK3 ELOVL2 EMILIN1 ENOSF1 ENPEP ENPP1 EPB41L5 EPHB1 EPHB2 EPHB3 EPHB4 ERBB3 EREG ERGIC2 ETV6 EVC EVC2 EXT1 EXTL3 EYA2 FAIM FAM20C FAM76B FAM78B FAM89B FAP FBLIM1 FBLN2 FBN1 FBN2 FBXO17 FBXO32 FDFT1 FGF1 FGF20 FGFBP1 FGFR1 FGFR3 FHIT FHL2 FHL3 FHOD3 FJX1 FKBP10 FKBP14 FKBP7 FLNC FLT1 FMO1 FMR1 FN1 FNDC1 FNDC4 FOSL1 FOSL2 FOXC1 FOXD2 FREM2 FRMD6 FSCN1 FST FSTL3 FUT1 FZD2 FZD5 GABRD GADD45A GADD45G GALNS GALNT1 GALNT12 GALNT5 GAP43 GAS1 GAS2 GAS2L1 GBE1 GCNT2 GDF11 GDF6 GFPT2 GGCX GJA1 GJB2 GJB6 GKAP1 GLI3 GLIS2 GLS2 GLT8D2 GNMT GOLPH3 GPC1 GPC5 GPC6 GPLD1 GPR143 GPR160 GPR161 GPR173 GPR176 GPR4 GPR68 GPR87 GPR88 GPSM1 GPX7 GRAMD1C GRB14 GREM1 GRM8 GSC GSTA5 GUCA1A HACE1 HAPLN1 HCFC1R1 HEMK1 HES2 HIF1A HIF3A HINT2 HIVEP2 HMGCL HMGCR HMGCS2 HMGN2 HMGN3 HOMER3 HOXB2 HOXB3 HOXB5 HOXB6 HOXB7 HOXD10 HOXD8 HOXD9 HPCAL4 HRH1 HS3ST3A1 HSD17B3 HSDL2 HSPA12A HTRA1 HTRA2 HTRA3 HYCC1 IBSP IBTK IDI1 IER3 IFT80 IGFALS IGFBP3 IGFBP5 IGFL2 IGFL3 IGSF21 ILDR1 INCA1 INHBE INPP5B IRAK1BP1 IRS1 IRX5 ISLR ISLR2 ISOC1 ITGA11 ITGA2 ITGA5 ITGAV ITGB1 ITGB1BP1 ITGB3 ITGB5 ITPR3 JOSD2 JPH1 JPH3 KATNAL1 KBTBD3 KCND1 KCND2 KCNJ12 KCNJ6 KCNK2 KCNK5 KCNN4 KCNT1 KCTD11 KCTD15 KDELR3 KGD4 KIAA0232 KIAA0319L KIAA1755 KIF26B KIF3C KIRREL2 KLF7 KLHL24 KLK4 KPNA5 KRT14 KRT16 KRT17 KRT19 KRT4 KRT6A KRT6B KRT6C L1CAM L3MBTL3 L3MBTL4 LAMA1 LAMA4 LAMB1 LAMC1 LAMC2 LARP6 LAYN LDHAL6A LDHD LDLRAD3 LEAP2 LEF1 LEP LGALS1 LHX9 LIAS LIMD1 LIMK1 LIMK2 LIMS3 LINGO4 LIPH LNX2 LONRF3 LOX LOXL1 LOXL2 LOXL3 LPA LPIN2 LRBA LRP12 LRP2 LRRC15 LRRC17 LRRC38 LRRC39 LRRC8A LSM11 LTA4H LXN LY6H LYPLAL1 LZTR1 LZTS1 MAEL MAGED1 MAGEL2 MAL2 MAN2C1 MAP3K13 MAP3K15 MAP4K4 MARCKS MARVELD2 MCCC1 MCTS1 MDFI MDGA1 MDN1 MEGF10 MEIS3 METTL3 MFAP2 MFAP3L MFAP5 MFGE8 MIA2 MICAL2 MLLT3 MLYCD MMAA MMAB MMD MMP1 MMP10 MMP11 MMP13 MMP16 MMP2 MMP3 MN1 MOAP1 MOV10L1 MPP7 MRC2 MRO MRPL14 MRPS25 MSC MSX1 MSX2 MT1X MT2A MTRR MTTP MUC15 MXRA5 MXRA8 MYH15 MYH9 MYLIP MYO1E MYO6 NAALADL2 NAV1 NBEAL1 NEDD4L NEK5 NETO1 NFATC4 NID2 NKTR NKX3-1 NLGN2 NLGN4X NNMT NNT NOAZFP NOTCH3 NOX4 NPPA NPTX2 NR0B2 NR2C2 NRIP1 NRP2 NT5E NTNG2 NUAK1 NUDT11 NUDT12 NUDT2 NUDT9 NUMBL NUP210L NXT2 OCLN OFD1 OLFML2B OLIG1 OMA1 OPRK1 OR51E1 OR51E2 ORMDL3 OSBPL5 OSR2 OVGP1 P2RY6 P4HA2 P4HA3 PACS1 PACSIN2 PADI1 PAFAH2 PARD6B PARD6G PCBD2 PCCA PCDH19 PCDH7 PCDHGA9 PCOLCE PCP2 PDE10A PDGFRL PDIK1L PDLIM4 PDLIM5 PDLIM7 PDPN PDSS2 PEBP1 PFKFB2 PGBD5 PGF PGM2 PHIP PHLDA1 PHLDB3 PI15 PIGA PIN4 PJA1 PKHD1 PLA2G12B PLA2G3 PLA2R1 PLAT PLAU PLAUR PLCD3 PLCXD1 PLEKHB1 PLK2 PLOD1 PLOD2 PLOD3 PLP2 PLXDC1 PLXNA1 PMM1 PNKD PNMA1 PNPLA4 POLR2C POLR2L PON1 PON3 POPDC1 PORCN POSTN POU2F3 PPEF1 PPFIBP1 PPIC PPP1R9A PPP2R5A PPT2 PRKAA1 PRKAB1 PRKCD PRKCZ PRMT2IP PROCR PRR5 PRRX1 PRRX2 PRSS23 PRSS8 PRTG PSD PSMA5 PTCHD1 PTGES PTGFRN PTGR3 PTHLH PXDN PXDNL PXMP4 QPRT RAB11FIP4 RAB11FIP5 RAB17 RAB23 RAB3A RAB3IL1 RABL3 RALB RALGPS1 RANBP17 RARG RASD2 RASGRF2 RASSF7 RAVER2 RBM11 RBM6 RBP1 RCN1 RCN3 RECQL RGS16 RGS4 RHOC RIN1 RND3 RNF141 RNPC3 ROR2 RP2 RPGRIP1 RPL34 RPL35A RPL37 RPS6KA5 RRAS2 RSBN1L RUNX2 RUSC2 S100A10 S100A11 S100A2 S100G SACS SAMD14 SCP2 SCRN2 SEC14L4 SEC23A SEMA3A SEMA3C SEMA3E SEMA5B SEMA6B SERPINA5 SERPINB7 SERPINE1 SERPINE2 SERPINF2 SERPINH1 SFRP2 SFRP4 SFXN2 SGCB SH3BGRL2 SH3GL1 SH3GL2 SH3PXD2A SH3PXD2B SHOX2 SLC10A3 SLC12A8 SLC16A1 SLC16A11 SLC16A12 SLC17A3 SLC1A2 SLC24A2 SLC25A20 SLC25A36 SLC26A5 SLC2A10 SLC30A8 SLC35D3 SLC38A5 SLC39A13 SLC39A14 SLC44A1 SLC45A1 SLC4A11 SLC4A5 SLCO4C1 SLITRK4 SMAD6 SMO SMPD2 SMTN SNAI2 SNAPC2 SNRPD3 SNRPN SNTB1 SNX7 SOST SOX11 SP4 SPARC SPESP1 SPHK1 SPOCD1 SPON2 SPP1 SPRING1 SPRR1A SPRR1B SPRR3 SPSB1 SPSB4 SRPX2 SSBP4 SSH1 SSTR2 ST3GAL4 ST6GALNAC5 ST7 STEAP1 STEAP2 STK38L STOX2 STRA6 STX19 STX2 STXBP5 SUCLG2 SULF1 SULF2 SUOX SV2A SYDE2 SYN1 SYNE2 SYT3 SYTL3 SYTL4 TARDBP TBC1D24 TCEA3 TG TGFB1I1 TGFBI TGFBR1 THBS1 THBS2 THBS3 THY1 TIAM2 TICAM1 TIMP1 TLN2 TM7SF3 TMEM116 TMEM117 TMEM121 TMEM42 TMEM44 TMEM45A TMEM63B TMEM80 TMEM97 TMT1B TNFAIP6 TNFRSF11B TNFRSF12A TNFRSF1A TNFRSF21 TNFSF15 TNFSF4 TNNT2 TOM1L2 TPH1 TPM1 TPM2 TPM4 TPST1 TRAM2 TRDMT1 TRIM6 TRIM68 TRO TRPA1 TRPS1 TSPAN5 TTC19 TTYH3 TUBB2A TUBB6 TWIST1 TWIST2 TWSG1 TXN2 TXNRD2 UBB ULK2 UNC13B UNC13C UNC5A UNC5B USP12 USP13 USP25 USP44 USP54 VAMP8 VCAM1 VDR VEGFC VKORC1 VPS13A VSNL1 WDR17 WDR41 WDR5B WFDC12 WFDC5 WIPI1 WNT5B WNT7A WT1 WWC1 WWTR1 XAGE2 XG XYLT1 ZBTB11 ZBTB44 ZCWPW1 ZDHHC21 ZFHX4 ZNF141 ZNF236 ZNF24 ZNF318 ZNF358 ZNF365 ZNF431 ZNF433 ZNF436 ZNF469 ZNF486 ZNF503 ZNF532 ZNF552 ZNF595 ZNF620 ZNF667 ZNF682 ZNF684 ZNF691 ZNF703 ZNF76 ZNF90 ZNF99 ZP2 ZPLD1 ZSWIM5

Column: Table5.XLSX-GSE72094-greenyellow
Caption: Click here for additional data file
Genes (133): ABTB1 ADCK5 AGPAT2 ALKBH7 ANKRD39 ARFGEF1 ATP13A2 AZIN1 B4GALT2 BAD BIN1 BOP1 BSG C8orf33 CBX4 CBX8 CC2D1A CHCHD7 CHD7 CHMP6 CHRAC1 CHST12 COMMD5 COX6C CPSF1 CYC1 DECR1 DENND2C DPM2 E2F5 ECSIT ELOVL1 EXOSC4 FBXL15 FBXL6 FBXW5 FLII FSCN2 GFUS GLI4 GNB2 GNE GPAA1 GRINA HPS6 HSF1 IMPA1 KIFC2 KLC2 LENG1 LRRC14 LYPLA1 MAF1 MBD3 MPG MRPL13 MRPL15 MRPS28 MTDH MTFR1 NDRG1 NDUFA3 NR1H2 NUBP2 NUDCD1 OPLAH OPRD1 OTUD6B P4HB PABPC1 PARP10 PCBP4 PFKL PGLS PLAG1 POLR2K POR PPP1R12C PPP1R16A PTK2 PYCR1 RAB1B RAD21 RB1CC1 RHPN1 RPL8 RRS1 SCRIB SHARPIN SIL1 SLC12A9 SLC19A1 SLC33A2 SLC39A4 SLC45A4 SREBF1 STAU2 STK32C STX10 TAF2 TATDN1 TBC1D16 TBKBP1 TCEA1 TEX264 THAP7 TIGD5 TMEM52 TMEM68 TMEM70 TOP1MT TP53I13 TPD52 TSNARE1 TSSC4 TYW2 UBE2W UQCRC1 VPS13B VPS28 XAB2 ZBTB10 ZC3H3 ZFAND1 ZFTRAF1 ZMAT5 ZNF250 ZNF251 ZNF467 ZNF524 ZNF561 ZNF696 ZNF707

Column: Table5.XLSX-GSE72094-grey
Caption: Click here for additional data file
Genes (35): ARG1 CALCR CFHR2 CHURC1 CSN1S1 CYP1A1 DDX3Y DDX43 DEFA5 EIF1AY FLG GLP1R HDDC2 HS6ST3 IRS4 KCTD8 NLGN4Y OR5P3 OR7D2 OR8G5 RNF5 RPS4Y1 SCGB2A2 SLCO1B3 SYCE1 TMEM31 TMSB4Y TNMD TRIM48 UGT2B28 USP9Y UTY WFDC13 ZFY ZNF304

Column: Table5.XLSX-GSE72094-magenta
Caption: Click here for additional data file
Genes (274): AAK1 ABCA13 ABCB9 ACSBG1 ADH7 AGBL2 AK7 AKAP14 AKAP6 ALMS1 ALOX15 ANKRD45 APOBEC4 ARMC2 ASRGL1 ATP12A BAIAP3 BBOX1 BBS12 C10orf67 C11orf16 C1orf141 C1orf87 C21orf58 C22orf15 C22orf23 C6 C6orf118 CACNG6 CAPNS2 CAPS CAPSL CCDC13 CCDC17 CCDC33 CCDC40 CCDC60 CCNA1 CD164L2 CETN2 CFAP107 CFAP141 CHRNE CHST9 CILP2 CIMIP1 CLCA2 CLDN15 CLDN16 CLDN8 CLXN CNGA4 CNTNAP3B COL4A6 CRISP2 CSMD1 CXCL6 CYP2A13 CYP2C8 CYP2F1 DLEC1 DMRT2 DNAAF11 DNAH1 DNAH10 DNAH3 DNAH7 DNAH9 DNAI1 DNAI2 DNAI3 DNAI4 DNAI7 DNAJA4 DNAJB13 DNALI1 DNER DRC10 DRC2 DRC9 DSCAML1 DUSP18 DUSP19 DYNC2H1 DYNLRB2 DYNLT5 DZIP1L DZIP3 EFHB EFHC1 EFHC2 EME2 ESPNL ESRRG EYA1 EYA4 FABP6 FANK1 FAT2 FBXL13 FBXO15 FBXO36 FBXW10 FOXJ1 FSIP1 GABRP GAS2L2 GLB1L GLYATL2 GPR162 GRIN3B GSTA1 GSTA2 GSTA3 HELB HS3ST1 HYDIN IHH IL20RA INPP5E INSIG2 INTU IQCH IQCK IRX1 KATNAL2 KCNB1 KCNE1 KCNJ16 KCNRG KIF19 KLHL13 KNDC1 KRT23 KRT5 LDLRAD1 LRRC18 LRRC23 LRRC34 LRRC4 LRRC43 LRRC46 LRRC49 LRRIQ1 LZTFL1 MAK MAPK15 MDH1B MEIG1 MNS1 MORN2 MORN3 MYB MYCBPAP NAT1 NBEA NEK10 NEK11 NME5 NRIP3 NSUN7 NTN1 NUCB2 ODAD2 ODAD4 ODF2L OSBP2 OSBPL6 OXTR PACRG PAX1 PAX5 PAX8 PCYT1B PI16 PIERCE1 PIK3R3 PIP PLP1 PNLDC1 PPIL6 PPOX PPP1R1A PRB4 PRIMA1 PROM1 PTPRT PZP RAB36 RBM20 RBM24 RBM33 RFX2 RFX3 RGS22 RIBC1 RIBC2 RIMS1 ROPN1L RP1 RPGR RYR3 SATB2 SCGB1A1 SCGB2A1 SCN1B SEC14L3 SEC14L5 SERPINA6 SERPINB11 SERPINB3 SERPINI2 SLC18A3 SLC22A4 SLC23A1 SLC27A2 SLC35E4 SLC4A8 SLITRK3 SLITRK6 SNCAIP SPA17 SPAG16 SPAG17 SPAG6 SPAG8 SPATA18 SPATA4 SPATS1 SPMIP6 SPOCK3 SPRED3 SRD5A2 SRGAP3 SRI ST6GALNAC2 STK33 STOML3 STOX1 TEKT1 TEKT2 TEKT3 TEKT4 TEX9 TGM3 THAP10 TIMP4 TIPE1 TMEM67 TNNT3 TP73 TRIM61 TSGA10 TSNAXIP1 TSPAN19 TTC12 TTC16 TTC21A TTLL10 TTLL6 TTLL9 USP2 WDR19 WDR49 WDR54 WFDC6 ZMYND10 ZMYND12 ZNF214 ZNF273 ZNF440 ZNF460 ZNF474 ZNRF2

Column: Table5.XLSX-GSE72094-pink
Caption: Click here for additional data file
Genes (295): A4GNT ACY3 ADH1A ADH4 ADH6 AHSG AKR1C4 AKR7A3 ALB ALDOB ANK1 ANKS4B ANXA10 ANXA13 ANXA4 APOB APOBEC1 ARHGAP26 ARL14 ATP10B ATP2B1 ATP7B ATP8B1 B3GALT5 BACE2 BAIAP2L2 BCAS1 BCL2L14 BTNL3 BTNL8 C4BPB C8orf48 CA2 CALML4 CAMK2N1 CAPN5 CAPZA3 CCDC110 CCK CDH16 CDH17 CDIN1 CDX2 CEACAM7 CES2 CFL2 CHMP2B CHST4 CIB1 CIDEB CIDEC CLDND2 CLIP2 CLMN CLRN3 CLTB COL17A1 COL9A1 CRISP3 CYP2B6 CYP2C18 CYP2C19 CYP2C9 CYP3A4 CYP3A5 CYP4F12 CYP4F2 CYP7B1 DCDC2 DEGS2 DNAJC1 DQX1 DUOX2 EDAR EFNB1 EFNB2 ELOVL5 ELOVL7 ENTPD2 ENTPD5 EPS8L3 ERN2 ETNK2 F2RL1 F5 FA2H FABP1 FAM3D FAM81A FARP2 FBXL8 FETUB FGD4 FGF12 FKBP1B FOXA3 FOXL1 FUT2 FUT3 FUT4 FUT6 FXYD3 GATA4 GBA3 GC GCKR GCNT3 GDA GDPD2 GJB4 GKN1 GLYCTK GPR35 GPRC5D GUCA2A GUCA2B GUCY2C HNF4A HNF4G HR HSD17B2 ICAM1 ICAM4 ICAM5 IFT172 IGFBP1 IL1R2 IL22RA1 IL27RA IL31RA INSC ITGA6 ITGB4 JAG1 JMY KCNE3 KCNH8 KCTD3 KIF13B KIF1B KLF5 KRT20 LAMA3 LCN2 LGALS4 LIMA1 LRRC19 LYPD2 MEP1A MERTK MGAM MSMB MST1R MTMR11 MUC12 MUC13 MUC17 MUC2 MUC5AC MUC5B MUC6 MYBPC1 MYEOV MYO1A MYO7B MYOM1 MYOM3 MYPN NAB2 NANOS1 NANS NHERF1 NHERF4 NOS1 NPC1L1 NR1H4 NR1I2 NRG3 NRK NTSR1 NXN OLFM4 ONECUT2 OSBPL7 PAQR5 PCDH1 PCSK9 PDZD8 PF4 PI3 PIK3C2G PIP5KL1 PIWIL2 PIWIL4 PLEKHA6 PLEKHH1 POF1B PPM1H PPP1R14D PPP2R3A PRAF2 PRAP1 PRG2 PRSS1 PRSS2 PRSS3 PRSS33 PSCA PTK7 PTPRH PTPRR R3HDML RAB34 RASSF6 RASSF8 RDH12 REG1A REG3A REG4 REP15 RHOBTB3 RNF183 RPTN S100P SACK1E SCGN SCIN SEMA4G SEMG1 SERPINA4 SERPINB2 SESN3 SIM2 SLC13A5 SLC15A1 SLC28A2 SLC35D2 SLC39A5 SLC3A1 SLC43A3 SLC45A3 SLC5A1 SLC7A4 SLC9A1 SLC9A2 SLC9A4 SMPD3 SMURF2 SOCS6 SOX9 SPDEF SPINK2 STK24 SULT1B1 SYT13 SYT8 SYTL5 TAC3 TCFL5 TCN1 TESC TFF1 TFF2 TFF3 TINAGL1 TJP2 TJP3 TM4SF4 TM4SF5 TMC7 TMEM25 TMPRSS3 TMPRSS4 TNFRSF11A TNNI2 TRADD TRAK1 TRAM1L1 TREH TRIM29 TRIM31 TRIM7 TRPV4 TRPV6 TSPAN1 TSPAN8 UGT2A3 UGT2B7 UGT8 USH1C VIL1 VILL VNN1 XKRX YPEL1

Column: Table5.XLSX-GSE72094-purple
Caption: Click here for additional data file
Genes (248): AACS ABCB6 ABCC1 ABCC2 ABCC8 ABHD2 ABHD4 ABTB3 ACMSD AFP AKR1B10 AKR1C1 AKR1C2 AKR1C3 ALDH3A1 ALDH3A2 AMBP ART5 ASCL1 ASF1A BAALC BARX1 BHMT BHMT2 BMP6 BRDT C6orf141 C8A CA6 CABYR CALB1 CALCA CALCB CALML3 CAMK2B CARD14 CBR1 CBR3 CBX2 CCL28 CD99L2 CDH15 CEL CGA CHGA CHGB CHL1 CHODL CHRD CLDN1 CNGA3 COL25A1 COLEC11 CPE CPLX2 CPS1 CRLF1 CTNND2 CYP2S1 CYP4F11 CYP4F3 DDC DDIT4L DGKG DLL3 DMGDH DNAJC12 DSCAM DUSP4 ECHS1 EGF EID3 ENO3 ENTPD4 FAM9B FASN FECH FGA FGB FGG FGL1 FSTL4 FURIN FXYD4 FZD10 G6PC1 G6PD GABBR2 GABRE GALNT3 GCLC GCLM GK GP2 GPX2 GREB1 GSR GULP1 HAL HAVCR1 HES6 HESX1 HGD HMGB3 HRG HTATIP2 IDH1 IGFBP2 IL17C IL1RAP INHA INSL4 INSM1 IRS2 ITGB8 KCNE4 KCNK16 KIAA0319 KIF5C KIT KLF8 KLK10 KLK11 KLK12 KLK13 KLK14 KNG1 KRT15 KSR1 KYNU MAFG MAP2 MBOAT1 ME1 MEF2D MET MGST1 MTMR7 MYT1 NEUROD1 NMB NOL4 NPAS3 NPTX1 NQO1 NR0B1 NRG1 NRG4 NTS OBP2A ODC1 OPN3 OSGIN1 PAEP PAH PAK3 PANX2 PAPPA PCSK1 PCSK2 PDE3A PDE4D PFKFB3 PGD PHOX2B PITPNC1 PKD1L2 PKP1 PLA2G4A PNLIPRP3 POLR3H PPP2R2C PRDX1 PRDX3 PRELID2 PROC PROX1 RAB15 RASD1 RET RGS7 RIMBP2 RPH3AL S100A6 SCD5 SCG2 SCG3 SCN3A SCN9A SDK1 SGK2 SLC14A2 SLC16A14 SLC23A2 SLC3A2 SLC6A6 SLC7A11 SLC7A2 SLC7A9 SMOC1 SMPDL3B SNCG SPINK4 SQSTM1 SRXN1 SST ST18 ST6GALNAC4 SYT4 SYT7 SYTL2 TACC2 TALDO1 TAS1R1 TBL1X TBX10 TBX15 TFAP2D TFCP2L1 THPO TINAG TKT TLL2 TM4SF20 TMEM74 TNFRSF10C TNFSF11 TRIP6 TSPAN11 TTR TXNRD1 UCHL1 UGDH UGT2B4 UGT3A1 UGT3A2 UMODL1 VAMP5 VGLL1 VPS37A VSIG1 WNT16 ZFP42 ZNF462 ZNF501 ZNF511 ZNF558 ZNF710

Column: Table5.XLSX-GSE72094-red
Caption: Click here for additional data file
Genes (372): ABCA7 ACTA2 ACTG2 ADAM22 ADAM23 ADAMTS3 ADARB1 ADD2 ADK AGPAT1 AIFM1 AKAP12 AKT3 ANKRD28 ANKRD35 ANXA6 APBB2 ARHGAP28 ARL2 ARRDC1 ASPN ASZ1 ATP8B2 BACE1 C12orf57 C1R C1S C3orf52 C8orf58 CALD1 CCDC3 CCDC8 CCNC CD2AP CDCA7L CDH11 CDH4 CDKN1C CHRDL2 CIC CLDN10 CLDN11 CLEC3A CLN6 CNN1 CNN2 CNN3 CNTNAP1 COL23A1 COX7A1 CPXM2 CRB3 CREB5 CRISPLD1 CRISPLD2 CSDC2 CSRP2 CTNNB1 CXCL12 CYGB CYTL1 DCLRE1A DCN DDAH2 DDR2 DDT DIO3 DKK3 DMPK DNAH11 DNAJB4 DNHD1 DPT DST DYNLT3 DZIP1 ECM2 EDIL3 EDNRA EFEMP2 EFS EMP1 EPB41L2 ERP29 F2R FASTKD3 FBLN1 FBXL7 FEZ1 FGF10 FILIP1L FLNA FLRT2 FMNL2 FMOD FSTL1 FZD1 FZD4 FZD7 GABRB1 GABRB2 GAS6 GAS7 GDI1 GDPD5 GJA5 GLI2 GPR153 GPRC5B GRP GTPBP6 HAND2 HDAC10 HEG1 HEPH HEY2 HIRA HIRIP3 HOXA2 HOXA3 HOXA4 HOXA5 HOXA6 HOXA7 HOXB4 HSPA2 HSPB2 HSPG2 HTR2B ID3 IFT74 IGF1 IGFBP4 IGFBP6 IGFBP7 ILK ITGA1 ITGBL1 JAM3 JPH2 KALRN KCNMB1 KERA KIF22 KLHL3 KLHL4 LACTB2 LATS2 LGR5 LIX1L LMCD1 LMOD1 LPP LRP1 LRP10 LRP1B LRRC32 LRRC4C LTBP1 LUM LYNX1 MAP1A MAP1B MAT1A MATN3 MCAM MICA MOXD1 MPDZ MPPED2 MRGPRF MSRB3 MTRF1 MUC20 MVK MXRA7 MYADM MYL9 MYLK NAP1L3 NAT2 NAV3 NCOA2 NDRG4 NDUFA7 NEDD4 NEIL2 NEXN NID1 NKD2 NOL12 NPR2 NPR3 NPTXR NRXN2 NTF3 NUDT10 OAF OLFM2 OLFML1 OLFML2A OLFML3 OSBPL8 PABPC3 PALLD PAQR7 PARVA PCBD1 PCBP3 PCDHB10 PCDHB11 PCDHB14 PCDHB16 PCDHB3 PCDHB6 PCDHGA2 PCDHGA7 PCDHGB7 PCSK5 PDE1A PDGFC PDGFD PDGFRA PDGFRB PDLIM2 PDZRN3 PDZRN4 PELI3 PEX14 PHLDB1 PHLDB2 PHYHIP PKD2 PKIG PLA2G5 PLCD4 PLEKHA4 PLEKHA7 PLEKHG1 PLN PLVAP PLXDC2 PMP22 PODN PPIA PPP2R5B PRICKLE1 PRKD1 PRND PRSS16 PRUNE2 PSMC3IP PTGER1 PTGER3 PTGIR PTGIS PTMS PTPRD PTPRG PTX3 PXN RAB3D RARB RARRES2 RASL11B RBKS RECK RIN2 RNF138 ROBO1 RPRML RSPO3 S100A14 SBF1 SBF2 SCARF2 SCRG1 SCUBE3 SDC2 SDC4 SDHD SEC24D SEMA3D SERPINC1 SERPINF1 SERPING1 SFRP1 SFXN3 SGCD SGCE SGIP1 SGPP2 SH3GLB2 SHC4 SKI SLC12A4 SLC16A2 SLC24A3 SLC26A2 SLC38A2 SLC38A4 SLC9A5 SLN SMAD1 SMOC2 SNAP25 SNPH SNX5 SPON1 SPSB2 SPTLC2 SREBF2 SRFBP1 SSPN STMN2 STON1 STX8 SV2B SYDE1 SYNGR2 SYNPO2 SYT11 TACR2 TAGLN TAS2R43 TBL1Y TBXA2R TCEAL7 TCF4 TGM1 TIMP2 TIMP3 TM2D2 TMCO4 TMEM119 TMEM134 TMEM38A TMEM41A TMEM47 TMEM62 TP53INP2 TRAPPC6A TRIM24 TRIP10 TRPC1 TSPAN18 TSPAN2 TSPAN9 TSPYL5 TUBA1A TUSC1 TUSC2 UACA UNC5C UPB1 VCL VGLL3 WDR77 WNT2 XPNPEP2 ZFP37 ZFPM2 ZNF277 ZNF329 ZNF423 ZNF521 ZNF541 ZNF577 ZNF586 ZNF649 ZNF718 ZNF805

Column: Table5.XLSX-GSE72094-salmon
Caption: Click here for additional data file
Genes (75): APH1A ARL13B ARRDC4 ATF6 B3GALNT2 B4GALT3 BLTP2 BOLA1 BRPF3 CCNL1 CCT3 CDC42SE1 CRTC2 EFNA4 FDPS FLAD1 GBA1 GPATCH4 HAX1 HDGF ILF2 KRTCAP2 LPGAT1 LYSMD1 MAP3K9 MARS2 MRPL19 MRPL24 MRPL9 MTX1 NDUFS2 NFYA NOL10 NQO2 PAPSS1 PARP1 PDCL3 PEX19 PFDN2 PIGM PIP5K1A PMF1 POLR1C PRCC PRPF3 PSEN2 PYGO2 RAB13 RBBP5 RHBG RIT1 SCAMP3 SCNM1 SDHC SETDB1 SF3B4 SFXN4 SH3BP5L SHC1 SLC25A15 SMG5 TAGLN2 TDRKH THEM4 TMEM101 TOMM20 UBQLN4 UFC1 UHMK1 USP21 VPS72 ZBTB7B ZNF292 ZNF669 ZNF687

Column: Table5.XLSX-GSE72094-tan
Caption: Click here for additional data file
Genes (101): ALG5 AMPD1 ATP2A3 BFSP2 BMF CACNG4 CD180 CD19 CD38 CD79A CD79B CHST2 CP CPNE5 CREB3L2 CRELD2 DERL3 DNAJB9 DNAJC3 EAF2 EIF2AK3 ELL2 ERN1 FCRL2 FCRL4 FCRL5 FKBP11 FKBP2 FUT8 GNG13 GNG7 GTF3A HBD HERPUD1 HSH2D IGLL1 INSM2 IRF4 ISG20 ISL2 ITM2C JSRP1 KCNN3 KIF13A LAX1 LDLRAD2 LMAN1 MBOAT2 MEI1 MGAT2 MIXL1 P2RX1 P2RY8 PDK1 PIM2 PKHD1L1 PLAC9 PNOC POU2AF1 POU2F2 PPP3CC PRDM1 PRDX4 PRKCA PTP4A3 PTPN21 RAB30 RAB39B RABAC1 RALGPS2 SCAMP5 SDF2L1 SEC24A SEL1L SERP1 SERPINI1 SLAMF7 SLC1A4 SPAG4 SPCS1 SPCS3 SSR4 ST6GAL1 STARD5 STT3B SYVN1 TIFA TMEM156 TNFRSF13C TNFRSF17 TP53INP1 TPTE2 TSHR UBE2J1 UGT2B17 VPREB3 WNT10B XBP1 ZBP1 ZNF215 ZNF311

Column: Table5.XLSX-GSE41271-black
Caption: Click here for additional data file
Genes (478): A2M ABCA6 ABCA8 ABCA9 ABCC9 ABI3BP ABLIM3 ACTA2 ACTG2 ADAMTS1 ADAMTS8 ADAMTS9 ADAMTSL3 ADARB1 ADH1A ADH1B AFF2 AGER AGTR1 AKAP7 ALKBH2 ANAPC11 ANGPT1 ANGPTL1 ANKRD1 ANXA6 AOC3 AOX1 APBA2 APCDD1 APLN APOLD1 ARHGEF15 ASPA ATF3 ATIC ATP1A2 BCAT2 BCHE BCL6B BLCAP BNC2 BOC BTG2 BTNL9 C14orf132 C1QTNF7 C1orf21 C3 C7 CA2 CA4 CA5B CACHD1 CACNA2D3 CALCRL CAMK2N1 CASQ2 CAV1 CAV2 CBLC CBLN2 CBLN4 CBX2 CBX8 CCDC3 CCL13 CCL23 CD34 CD36 CD59 CDH11 CDH5 CDO1 CEP250 CEP72 CFH CH25H CHN1 CHST7 CIRBP CITED2 CLDN18 CLDN5 CLEC14A CLEC3B CLN6 CNN1 CNN3 COLEC12 COX4I2 COX7A1 CPA3 CPXM2 CRIP1 CRIP2 CRYAB CSF3 CST2 CTSG CTTNBP2 CX3CR1 CXCL12 CXCL2 CYBRD1 CYTL1 CYYR1 DACH1 DCN DDR2 DES DKK3 DNASE1L3 DNM3 DPYSL3 DUSP1 DUSP18 DYNC2I2 DZIP1 ECM2 EDNRB EFEMP1 EFNB2 EGFL6 EGR1 EGR2 ELN EMCN EME1 EML1 EMP1 ENG ENPP2 EPAS1 EPHA3 ESAM F10 FABP4 FAM107A FANCA FBLN1 FBLN5 FCN3 FEZ1 FGD5 FGF11 FHL1 FHL5 FILIP1L FKBP4 FMO2 FMO3 FMOD FOLR3 FOS FOXF1 FOXF2 FRMD4A FRZB FUCA1 FXYD1 FXYD6 GADD45B GATA2 GEM GHR GJA4 GLDN GNG11 GPC3 GPM6A GPM6B GPR146 GPR153 GPR88 GRIN1 GRK5 GSTM5 GYPE HAS1 HBB HBEGF HDC HEG1 HEPH HIGD1B HOXA2 HOXA4 HOXA5 HSPA12B HSPB2 HSPB3 HSPB6 HSPB8 HTR2C HTRA1 HUNK ICAM2 ID3 IGF1 IGFBP7 IL13RA2 IL33 IL33R INCENP INMT ITLN1 ITLN2 ITM2A ITPR1 JAM2 JAM3 JUNB KCNA5 KCNIP1 KCNMB1 KCNN2 KCNT2 KCTD12 KIF22 KL KLF2 KLF4 KLF6 KLF9 LAMA2 LAMA4 LATS2 LCN6 LDB2 LEFTY2 LEPR LIMS2 LMCD1 LMO2 LMO4 LMOD1 LPL LRCH2 LRFN4 LRRC17 LRRC4C LRRN3 LXN MAMDC2 MAN1C1 MAOB MAP6D1 MAPK8IP2 MCTP1 MEF2C MFAP4 MGMT MGP MMRN1 MOCS1 MOXD1 MPDZ MRGPRF MRM1 MS4A2 MSRA MSRB3 MSX1 MTA3 MVD MXRA8 MYCT1 MYH10 MYH11 MYL9 MYLK NAALAD2 NAP1L3 NAP1L5 NDN NDRG2 NES NEXN NPR3 NR2F2 NR4A1 NR4A2 NR4A3 NR5A2 NRIP2 NT5DC3 NTNG1 OGN OLFML1 OLFML2A OSR1 OTC PAFAH1B3 PALLD PAPSS2 PCDH12 PCDH18 PCDHB12 PCDHB4 PDE10A PDE1A PDE2A PDE7B PDK4 PDLIM1 PECAM1 PFDN6 PGM5 PHACTR2 PI16 PKD2 PKNOX2 PLA2G5 PLAC9 PLCE1 PLN PLSCR4 PLXDC2 PMP22 PODN POLD1 POLE PPFIA4 PPP1R3C PRELP PRG4 PRKD1 PRND PROS1 PRSS23 PTGER1 PTGIS PTPRB PTPRD PUS1 PYGO2 R3HDML RAB27B RAC3 RAET1E RAMP3 RASIP1 RASL11B RASL12 RBM41 RBMS3 RBP7 RBPMS2 RCBTB2 RCC1 RECK REEP1 RELN REM1 REP15 RERG RGS5 RHOJ RSPO1 RUNX1T1 SAC3D1 SCARA3 SCARA5 SCARF2 SCN2B SCN4B SCRG1 SELP SEMA3G SEMA5A SEMA6A SERPINA3 SESN1 SGCD SGIP1 SH3D19 SH3GL3 SHE SHMT2 SLC16A2 SLC19A3 SLC22A16 SLC38A2 SLC39A8 SLC5A6 SLC6A4 SLC7A5 SLC9A7 SLCO2A1 SLIT2 SLIT3 SMARCA2 SMOC2 SMYD5 SNCA SOCS2 SOCS3 SOSTDC1 SOX17 SOX18 SOX30 SOX7 SPARC SPARCL1 SPON1 SPRY1 SPTB SPTBN1 SRC SRPX SSPN STK32B STOM STON1 STXBP6 STYXL1 SUV39H1 SVEP1 TACC1 TAGLN TBL3 TBX3 TBX4 TCEAL2 TCEAL7 TCF21 TEK TGFBR2 TGFBR3 THBD THRA TIE1 TIMP3 TIPE3 TKT TLL1 TM4SF18 TMEM100 TMEM47 TMEM52 TMEM88 TNFRSF11A TOMM40 TOX TPM1 TRIB3 TRO TSC22D3 TSPAN7 TTLL4 TUBB1 TUBB8 TYRP1 UACA UBL3 UPB1 UPK1A UST VAV3 VCL VGLL3 VIM VWF WFDC3 WNT3A ZBTB37 ZC3H12B ZFP36 ZFPM2 ZMYND19 ZNF366 ZNF423 ZNF441 ZNF521 ZNF620 ZNF687 ZNHIT1
